Paper: PMC4662883
Gene lists read by software from the paper's tables and supplementary files (Rummagene). Names were converted to human gene symbols, whatever the organism studied; row order is not kept.

Column: v1.xml-Table_2-Gene_ID
Genes (31): SP7, DYNC1I1, HOXC8, PRICKLE2, CCN2, CYP26B1, WNT5A, PHLDA2, HMOX1, LHX2, ANKRD1, TMEM92, MMP3, MAS1, NGFR, DUSP6, LAMB1, ETV4, FGF9, DKK2, MYCN, INHBB, FGFR3, BMP2, APCDD1, AREG, HAPLN3, SLC2A1, AXIN1, CXCL8, EPAS1
